Source: Rummagene, which extracts columns of genes from supplementary tables. Genes are given as human symbols even where the study used another organism, and not in the table's order.

Genes (5): TNFSF11, IL6, GAPDH, TNFRSF11B, TNFRSF11A
Column: JENB_2019_v23n1_13.nxml--Gene
Caption: extraction, cDNA synthesis, and real-time PCR were performed as described by Kim et al.18. **Table 3**  Primer sequences used to measure mRNA levels of RANKL pathway members and cytokinesRANKRANKLOPGTNF-αIL-6GAPDH

Paper: PMC6477823
